Paper: PMC12363384 (part 21 of 22)
Gene lists read by software from the paper's tables and supplementary files (Rummagene). Names were converted to human gene symbols, whatever the organism studied; row order is not kept.

Column: FSB2-39-e70951-s009.xlsx-DS5_16-Unnamed_4
Genes (2471): A1BG, AAMP, ABCA1, ABCA12, ABCA4, ABCB11, ABCB4, ABCB6, ABCC11, ABCC2, ABCC3, ABCC5, ABCC6, ABCC9, ABCG1, ABCG2, ABCG4, ABCG5, ABCG8, ABHD12, ABHD17A, ABHD17B, ABHD17C, ABHD2, ABHD6, ABL1, ABL2, ABRA, ACE, ACE2, ACHE, ACKR2, ACKR3, ACTB, ACTG1, ACTN1, ACTN2, ACTN4, ACVR1, ACVR1B, ACVR1C, ADAM10, ADAM12, ADAM17, ADAM18, ADAM22, ADAM23, ADAM32, ADAM7, ADAM9, ADCY10, ADCY3, ADCY5, ADCY6, ADD1, ADD2, ADD3, ADGRA2, ADGRA3, ADGRB1, ADGRB2, ADGRB3, ADGRD1, ADGRF1, ADGRF5, ADGRG1, ADGRG2, ADGRG3, ADGRG7, ADGRL3, ADGRL4, ADH7, ADI1, ADIPOR1, ADIPOR2, ADRA1D, ADRA2A, ADRA2B, ADRA2C, ADRB1, ADRB2, ADTRP, AGER, AGTR1, AGTR2, AGTRAP, AHSG, AIF1, AIFM2, AIP, AJM1, AJUBA, AKAP10, AKAP12, AKAP5, AKR1A1, AKT1, AKTIP, ALCAM, ALDH3B1, ALK, ALOX12, ALOX15, ALOX15B, ALPI, ALPK2, ALPL, AMER1, AMER3, AMHR2, AMIGO2, AMN, AMOT, AMOTL1, ANGPT1, ANK3, ANKH, ANKRD13A, ANKRD13B, ANKRD27, ANKS4B, ANO1, ANO10, ANO4, ANO5, ANO8, ANP32E, ANTXR1, ANXA10, ANXA13, ANXA3, ANXA4, ANXA5, ANXA6, ANXA9, AOC1, AOC2, AOC3, AP2A1, AP2A2, AP2M1, APBA1, APBA3, APBB1IP, APC, APCDD1, APCDD1L, APH1A, APLNR, APOE, APPL1, AQP1, AQP10, AQP11, AQP2, AQP3, AQP5, AQP7, ARAP1, ARC, ARF1, ARF3, ARF4, ARF5, ARFGAP2, ARHGAP10, ARHGAP12, ARHGAP15, ARHGAP17, ARHGAP21, ARHGAP25, ARHGAP33, ARHGAP35, ARHGAP44, ARHGAP45, ARHGDIA, ARHGEF11, ARHGEF2, ARHGEF25, ARHGEF39, ARHGEF5, ARHGEF7, ARID2, ARID4A, ARL13B, ARL14EP, ARL2, ARL4A, ARL4D, ARL6, ARL6IP5, ARPC1A, ARRB2, ARRDC3, ARRDC4, ASAP2, ASGR2, ASIC1, ASIC2, ASIC4, ASPSCR1, ASTN1, ATAD1, ATF4, ATP10B, ATP10D, ATP11A, ATP11B, ATP12A, ATP1A1, ATP1A2, ATP1B1, ATP1B2, ATP1B4, ATP23, ATP2B1, ATP2B4, ATP2C1, ATP2C2, ATP4B, ATP5PO, ATP6AP2, ATP6V0A1, ATP6V0A2, ATP6V0D1, ATP6V1A, ATP6V1B1, ATP6V1B2, ATP6V1E1, ATP6V1G3, ATP7A, ATP7B, ATP8A1, ATP8B1, ATP8B2, ATP8B3, ATP8B4, ATP9A, AURKA, AVPR1A, AVPR1B, AVPR2, AXIN1, AXL, B2M, B4GALT1, BACE2, BAIAP2L2, BAIAP3, BAMBI, BBS2, BBS4, BBS9, BCAP31, BCAR1, BCHE, BCORL1, BCR, BDKRB2, BEST1, BEST3, BEST4, BFSP1, BIN2, BMPR1B, BMPR2, BRAF, BRPF1, BRS3, BSG, BST1, C1QB, C1QBP, C1QTNF1, C1QTNF5, C2CD5, C3AR1, C4BPA, C5, C5AR1, C5AR2, C7, C8B, C9, CA14, CA2, CA4, CA9, CABP1, CACNA1A, CACNA1B, CACNA1D, CACNA1E, CACNA1F, CACNA1G, CACNA1H, CACNA1S, CACNA2D1, CACNA2D2, CACNA2D3, CACNB4, CACNG1, CACNG3, CACNG5, CACNG8, CADM1, CADM2, CADM3, CALCR, CALCRL, CALHM1, CALHM2, CALHM3, CALHM6, CALR, CAMK1G, CAP1, CAPN1, CAPN2, CAPN3, CAPNS1, CARD11, CARMIL2, CARMIL3, CASP14, CASP8, CASR, CASS4, CATIP, CATSPER1, CATSPER3, CATSPERB, CATSPERD, CATSPERG, CATSPERH, CAV1, CAV3, CAVIN2, CAVIN3, CAVIN4, CBARP, CBL, CBLC, CBLIF, CBLN1, CCDC25, CCDC88A, CCNT2, CCNY, CCNYL1, CCR1, CCR10, CCR2, CCR5, CCR6, CCR7, CCR8, CCR9, CD109, CD14, CD151, CD163, CD163L1, CD177, CD180, CD19, CD1E, CD2, CD207, CD209, CD22, CD24, CD244, CD247, CD248, CD274, CD276, CD28, CD2AP, CD300H, CD300LB, CD300LG, CD320, CD34, CD36, CD37, CD38, CD3D, CD3E, CD4, CD44, CD46, CD47, CD5, CD52, CD53, CD59, CD5L, CD6, CD63, CD68, CD69, CD70, CD72, CD74, CD79A, CD79B, CD81, CD83, CD84, CD86, CD93, CDC42, CDC42EP1, CDC42EP2, CDC42EP3, CDC50A, CDH1, CDH10, CDH12, CDH16, CDH17, CDH2, CDH20, CDH22, CDH24, CDH26, CDH5, CDH6, CDH7, CDH9, CDHR2, CDHR5, CDK5R1, CEACAM1, CELSR1, CELSR2, CELSR3, CEMIP, CEMIP2, CEP295, CERK, CFAP126, CFAP157, CFAP418, CFL1, CFLAR, CFTR, CGAS, CHD1L, CHIC2, CHMP2A, CHMP3, CHMP4B, CHMP5, CHMP6, CHP1, CHP2, CHRDL1, CHRM1, CHRM2, CHRM3, CHRNA1, CHRNA3, CHRNA9, CHRNB1, CHRNB2, CHRNB3, CHRNB4, CHRND, CIB1, CIB2, CISH, CKAP5, CLCA1, CLCA2, CLCA4, CLCN1, CLCN2, CLCN4, CLCN5, CLDN10, CLDN11, CLDN12, CLDN14, CLDN16, CLDN18, CLDN19, CLDN20, CLDN23, CLDN4, CLDN7, CLDN8, CLDN9, CLEC10A, CLEC12A, CLEC12B, CLEC14A, CLEC1A, CLEC1B, CLEC2A, CLEC4D, CLEC4E, CLEC4F, CLEC4G, CLEC5A, CLEC6A, CLEC7A, CLIC1, CLIC2, CLIC3, CLIC4, CLIP3, CLMP, CLN3, CLPTM1, CLRN1, CLSTN2, CLSTN3, CLTA, CLTC, CMYA5, CNFN, CNGA1, CNGA2, CNGA3, CNGA4, CNNM1, CNNM2, CNNM3, CNNM4, CNOT12, CNOT2, CNR2, CNRIP1, CNST, CNTFR, CNTN2, CNTN4, CNTN5, CNTN6, COL6A2, COL6A3, COMT, COPB1, CORIN, CORO1A, CORO1B, CP, CPEB3, CPLX3, CPNE1, CPNE2, CPNE6, CPNE7, CPNE8, CPNE9, CPO, CPPED1, CPT1C, CPTP, CRB1, CRB2, CRHR2, CRKL, CRLF3, CROCC, CRTAM, CRTC1, CSDE1, CSF2, CSF2RA, CSF2RB, CSK, CSMD2, CSMD3, CSNK1D, CSNK1G1, CSNK1G2, CSNK1G3, CSTA, CTLA4, CTNNA1, CTNNA2, CTSF, CTSL, CTTN, CUBN, CUL3, CX3CR1, CXADR, CXCR1, CXCR2, CXCR3, CXCR4, CYBB, CYLD, CYSLTR2, CYTH2, DAB2IP, DAGLA, DAGLB, DBNL, DCHS1, DCST1, DCT, DDN, DDR2, DDX3X, DDX50, DENND4C, DES, DGKA, DGKD, DGKG, DGKH, DGKI, DHH, DIAPH3, DIO3, DIRAS1, DKK1, DLG1, DLG2, DLL1, DLL3, DMPK, DMTN, DNAAF1, DNAI2, DNAJB4, DNAJC1, DNAJC5, DNAJC9, DNM1, DNM3, DOCK1, DOCK5, DOCK8, DPP10, DRAM2, DRC4, DRD3, DRD4, DRP2, DSC2, DSCAM, DSG1, DSG2, DSG4, DSP, DSTYK, DTNA, DTNB, DUOX1, DUOX2, DUSP15, DVL1, DVL2, DXO, DYSF, ECE1, ECT2, EDAR, EEF1A1, EEF2, EFCAB7, EFNA1, EFNA3, EFNA5, EFNB2, EFR3A, EFR3B, EGFR, EHBP1, EHD2, EHD3, EHD4, EIF4A1, EIF5, ELAPOR1, ELFN2, ELMO1, EMB, EMP2, ENHO, ENO1, ENO2, ENO3, ENPEP, ENPP1, ENPP4, ENPP6, ENPP7, ENTHD1, ENTPD1, ENTPD3, ENTPD6, ENTPD8, EPB41, EPB41L1, EPB41L2, EPB41L3, EPB41L4B, EPHA1, EPHA10, EPHA2, EPHA3, EPHA5, EPHA7, EPHA8, EPHB1, EPHB4, EPN1, EPN2, EPN3, EPOR, EPPK1, EPS15, EPS8L2, EPS8L3, EQTN, ERAS, ERBB2, ERBB4, ERRFI1, ESAM, ESR1, ESYT1, ESYT3, EVC, EVC2, EVPL, EXOC1, EZR, F11R, F2R, F3, FADD, FAM107A, FAM120A, FAM168B, FAM174C, FAP, FARP1, FAS, FASLG, FASN, FAT1, FAT2, FCAMR, FCAR, FCER1G, FCER2, FCGR3A, FCGRT, FCHO1, FCHO2, FCMR, FCRL3, FCRL5, FCRLA, FER, FES, FFAR2, FFAR4, FGB, FGD5, FGFBP1, FGFR1, FGFR2, FGFR3, FGFR4, FGR, FHIT, FLCN, FLOT1, FLOT2, FLRT2, FLRT3, FLT1, FLVCR2, FMNL3, FMR1, FNBP1, FNBP1L, FNDC1, FNDC4, FNDC5, FOLR1, FOLR2, FRK, FRMD1, FRMD7, FRMD8, FRS2, FSCN1, FSCN3, FSD1, FTCD, FTO, FURIN, FXYD6, FXYD7, FYB1, FYB2, FYN, FZD1, FZD3, FZD7, FZD9, G6PD, GAB2, GABBR1, GABRB1, GABRB2, GABRE, GABRG1, GABRG2, GABRP, GABRR3, GAD2, GALR1, GALR2, GALR3, GAPDH, GAPT, GAPVD1, GAS1, GAS2L2, GAS7, GCG, GCGR, GDE1, GDPD2, GDPD5, GFRA1, GFRA2, GFRA3, GFRAL, GGT5, GGT7, GHSR, GIPC2, GIPC3, GIPR, GJA5, GJA8, GJB2, GJB3, GJB4, GJB5, GJC1, GJD2, GLDN, GLIPR1L1, GLP1R, GLP2R, GLRA1, GLRA2, GLRA3, GLUL, GM2A, GMIP, GNA11, GNA12, GNAI2, GNAL, GNAO1, GNAQ, GNAS, GNAT2, GNAZ, GNB1, GNB2, GNB4, GNG10, GNG11, GNG2, GNG3, GNG4, GNG8, GNGT1, GNRHR, GOT2, GP5, GP9, GPBAR1, GPC1, GPC3, GPHN, GPI, GPM6A, GPM6B, GPR101, GPR119, GPR12, GPR132, GPR139, GPR146, GPR151, GPR152, GPR156, GPR158, GPR17, GPR171, GPR173, GPR176, GPR179, GPR18, GPR183, GPR19, GPR20, GPR21, GPR22, GPR27, GPR33, GPR34, GPR37L1, GPR50, GPR52, GPR55, GPR6, GPR63, GPR65, GPR68, GPR75, GPR84, GPR85, GPR88, GPRC5B, GPRC5C, GPRC5D, GPRIN1, GPRIN3, GPSM1, GRAMD1A, GRAMD1B, GRAMD1C, GRAP, GRAP2, GRB2, GRIA1, GRIA3, GRIA4, GRID1, GRID2, GRIK2, GRIK3, GRIK4, GRIN1, GRIN2C, GRIN2D, GRIN3A, GRK4, GRK5, GRM1, GRM4, GRM5, GRM6, GRN, GRPR, GSDMB, GSDMC, GSDMD, GSDME, GSG1, GSG1L, GSK3B, GSN, GSR, GUCY2C, GUCY2D, GUCY2F, HARBI1, HAS1, HAS2, HAS3, HBEGF, HCAR1, HCK, HCN3, HCN4, HCRTR1, HCRTR2, HDAC3, HEPACAM, HEPH, HERC2, HFE, HHLA2, HIPK3, HJV, HMCN2, HMGB1, HOMER1, HOMER3, HPGD, HPN, HRH2, HS3ST3B1, HSPA14, HSPA1A, HSPA2, HSPA5, HSPA6, HSPA8, HSPB1, HTR1E, HTR2A, HTR3A, HTR3B, HTR3C, HTR4, HTR5A, HTR6, HTRA1, HYAL2, ICAM1, ICAM3, ICAM5, IDE, IFITM10, IFNGR1, IFNGR2, IFNLR1, IGF1, IGF1R, IGF2R, IGFLR1, IGSF9, IHH, IL10RB, IL12RB2, IL13, IL13RA1, IL13RA2, IL16, IL17RA, IL17RB, IL17RC, IL17RE, IL18R1, IL18RAP, IL1R1, IL1RAP, IL20RA, IL20RB, IL21R, IL22RA2, IL23R, IL2RB, IL2RG, IL36G, IL36R, IL3RA, IL4I1, IL4R, IL5RA, IL6, IL6R, IL6ST, IL7R, IL9R, ILDR1, ILK, INHA, INPP5K, INSRR, IQCE, IQGAP3, IRAK1, IRAK3, IRS1, IRS2, ITFG1, ITGA10, ITGA2, ITGA2B, ITGA3, ITGA6, ITGA7, ITGA8, ITGA9, ITGAD, ITGAE, ITGAM, ITGAV, ITGB2, ITGB3, ITGB6, ITM2B, ITPR1, ITPR2, ITPR3, ITPRID2, ITPRIP, IZUMO1, JAG1, JAG2, JAK1, JAK2, JAK3, JAM2, JAML, JCAD, JMJD6, JPH1, JPH3, JUP, KCMF1, KCNA3, KCNA5, KCNA7, KCNAB2, KCNB1, KCNB2, KCNC1, KCND1, KCND2, KCNE1, KCNE2, KCNE4, KCNE5, KCNF1, KCNG1, KCNG2, KCNG3, KCNG4, KCNH1, KCNH4, KCNH5, KCNH6, KCNH8, KCNIP2, KCNIP3, KCNIP4, KCNJ1, KCNJ10, KCNJ11, KCNJ12, KCNJ14, KCNJ2, KCNJ3, KCNJ4, KCNJ5, KCNJ8, KCNJ9, KCNK1, KCNK12, KCNK16, KCNK17, KCNK18, KCNK2, KCNK3, KCNK4, KCNK5, KCNK7, KCNK9, KCNMA1, KCNMB3, KCNN1, KCNN2, KCNN4, KCNQ1, KCNQ2, KCNQ3, KCNQ4, KCNQ5, KCNS1, KCNS2, KCNT1, KCNT2, KCNV1, KCNV2, KCTD12, KCTD7, KEL, KIAA0319, KIF14, KIR3DL1, KIR3DL2, KIRREL2, KIRREL3, KLC2, KLHDC8B, KLHL41, KLRC1, KLRD1, KLRF1, KLRF2, KLRK1, KNTC1, KREMEN2, KRIT1, KRT1, KRT10, KRT14, KRT16, KRT17, KRT77, KSR2, L1CAM, LAMA2, LAMP1, LAMP2, LAMP3, LAMP5, LANCL1, LAPTM4B, LAT, LAT2, LAX1, LCK, LCP2, LCT, LDB2, LDLR, LDLRAD3, LGR4, LGR5, LGR6, LHCGR, LHFPL3, LHFPL4, LHFPL5, LIN7A, LIN7C, LINGO1, LIPH, LITAF, LLGL2, LMAN2, LMBRD1, LNPEP, LNX2, LPAR1, LPAR4, LPAR5, LPAR6, LRCH4, LRFN3, LRFN5, LRP1, LRP10, LRP12, LRP4, LRP6, LRRC19, LRRC24, LRRC3, LRRC4B, LRRC4C, LRRC52, LRRC55, LRRC7, LRRC8A, LRRC8B, LRRC8C, LRRC8D, LRRK2, LRRN4, LRRTM1, LRRTM2, LSAMP, LTB4R2, LTF, LY6E, LY6G5C, LY6G6F, LY75, LY96, LYPD1, LYPD2, LYPD3, LYPD4, LYPD6, LYPLA1, LYSMD3, LYZL6, LZTS2, MADD, MAEA, MAGI3, MAGT1, MAP3K12, MAPK3, MAPRE1, MAPT, MARCHF2, MARCHF7, MARCKS, MARK3, MAS1, MASTL, MC1R, MC2R, MC4R, MC5R, MCC, MCHR1, MCHR2, MCOLN3, MELTF, MESD, MET, METAP2, MFAP3, MFRP, MFSD12, MFSD2A, MFSD2B, MFSD6, MIB2, MICAL3, MIGA2, MILR1, MINPP1, MIP, MISP, MLIP, MLKL, MLNR, MME, MMEL1, MMP14, MMP16, MMP2, MMP25, MNMIP1, MOG, MORF4L2, MOSMO, MPIG6B, MPL, MPP1, MPP2, MPP3, MPP7, MPZ, MRAP2, MRAS, MRGPRG, MRGPRX2, MRPL42, MS4A1, MS4A10, MS4A13, MS4A14, MS4A2, MS4A3, MS4A5, MS4A8, MSN, MST1R, MTMR9, MTSS1, MTSS2, MTUS1, MUC1, MUC13, MUC15, MUSK, MX2, MXRA8, MYADM, MYCBP2, MYH10, MYH9, MYLK, MYO10, MYO1A, MYO1B, MYO1C, MYO1D, MYO1E, MYO1F, MYO1G, MYO6, MYOF, MYOT, NAA35, NAALAD2, NAALADL1, NAIF1, NALF1, NAPEPLD, NCAM1, NCAM2, NCEH1, NCF1, NCF2, NCF4, NCKAP1, NCMAP, NCOA1, NCS1, NCSTN, NDC1, NDRG1, NECAP2, NECTIN1, NECTIN2, NECTIN3, NECTIN4, NEDD4, NEDD9, NELFE, NEO1, NETO1, NEU1, NEURL1, NEXN, NF2, NFE2L2, NFKBIA, NGFR, NHERF1, NIBAN1, NIBAN2, NINJ1, NIPA1, NIPA2, NISCH, NKAIN1, NKAIN3, NKD1, NKD2, NKG7, NLGN1, NLGN2, NLGN3, NLN, NLRX1, NMBR, NMRK2, NOD1, NOD2, NOS1, NOS2, NOS3, NOSTRIN, NOTCH2, NOX3, NOX4, NOXA1, NPBWR1, NPC1, NPFFR1, NPHS1, NPHS2, NPR1, NPR2, NPR3, NPSR1, NPTN, NPY2R, NRCAM, NRG1, NRG2, NRP1, NRP2, NRROS, NRXN1, NRXN2, NT5E, NTM, NTNG1, NTRK1, NTRK2, NTSR2, NUBPL, NUMA1, OCLN, OCRL, ODF4, OPCML, OPN5, OPRD1, OPRK1, OPRM1, OR10AC1, OR10AD1, OR10AG1, OR10D3, OR10G3, OR10H1, OR10J4, OR10J5, OR10K2, OR10R2, OR10Z1, OR11G2, OR11H12, OR11L1, OR13C2, OR13C8, OR13F1, OR13H1, OR14J1, OR1E2, OR1J2, OR1L1, OR1N2, OR1Q1, OR2A7, OR2AE1, OR2B2, OR2B6, OR2D2, OR2G3, OR2G6, OR2H1, OR2I1, OR2L13, OR2T1, OR2T11, OR2T2, OR2Z1, OR4D11, OR4D5, OR4D9, OR4E1, OR4E2, OR4F15, OR4K5, OR4Q2, OR51E2, OR51G2, OR51I1, OR51I2, OR51M1, OR52E8, OR52N1, OR56A1, OR5A1, OR5AS1, OR5AU1, OR5I1, OR5K1, OR6B3, OR6C76, OR6F1, OR6K6, OR6N1, OR6N2, OR6Q1, OR6V1, OR6Y1, OR8D2, OR8D4, OR9A4, ORAI1, OSBP2, OSBPL1A, OSBPL2, OSBPL3, OSBPL6, OSBPL7, OSCAR, OSCP1, OSMR, OTOF, OTOP3, OXER1, OXGR1, P2RX2, P2RX4, P2RX5, P2RX7, P2RY10, P2RY11, P2RY12, P4HB, PACC1, PACSIN3, PAG1, PAGR1, PAK1, PALLD, PALM, PALS1, PALS2, PANX2, PANX3, PAQR7, PAQR8, PARD3, PARD3B, PARD6A, PARD6B, PARP14, PATJ, PCDH12, PCDH15, PCDH17, PCDH18, PCDH19, PCDH20, PCDH7, PCDHA3, PDCD1LG2, PDE6A, PDE6B, PDE6C, PDE6D, PDE6G, PDE6H, PDE9A, PDGFRA, PDGFRB, PDLIM4, PDPK1, PDPN, PDXP, PDZK1, PECAM1, PENK, PGAP6, PGM5, PGR, PHB2, PHEX, PHKA1, PHLDB2, PI4K2A, PI4KA, PICK1, PIEZO1, PIGN, PIGU, PIK3C2A, PIK3C2B, PIK3C2G, PIK3CA, PIK3CB, PIK3CD, PIK3IP1, PIK3R5, PIP4K2B, PIP4K2C, PIP5K1A, PIP5K1B, PIP5KL1, PJA2, PKD2L1, PKHD1, PKN1, PKP1, PKP2, PKP4, PLA2G2A, PLA2G3, PLA2R1, PLAUR, PLB1, PLCB4, PLCD1, PLCD3, PLCD4, PLCH2, PLD1, PLD6, PLEC, PLEK, PLEK2, PLEKHA2, PLEKHA4, PLEKHM3, PLEKHO1, PLIN4, PLK4, PLPP2, PLPPR2, PLPPR5, PLSCR2, PLSCR3, PLSCR4, PLSCR5, PLVAP, PLXNA1, PLXNA2, PLXNA3, PLXNA4, PLXNB1, PLXNB3, PLXND1, PMEL, PMP22, PNOC, PNPLA2, PODXL, PODXL2, POLE, PON2, POPDC1, POPDC2, POU2F3, PPIL2, PPP1CA, PPP1CC, PPP1R12A, PPP1R13B, PPP1R16B, PPP1R9B, PPP2CA, PPP2R1A, PPP3CA, PPP3CB, PPP3R1, PRAME, PRC1, PRDX3, PREX1, PREX2, PRF1, PRKACB, PRKAR2A, PRKAR2B, PRKCA, PRKCB, PRKCE, PRKCI, PRKD3, PRMT8, PRND, PROM2, PRPH, PRR7, PRRC2A, PRRG2, PRSS27, PRSS55, PRSS8, PRTG, PRX, PSCA, PSD2, PSD3, PSEN1, PSENEN, PSKH1, PSTPIP2, PTCH1, PTEN, PTGDR, PTGDR2, PTGER4, PTGFR, PTGIR, PTGIS, PTH1R, PTK2, PTK2B, PTK6, PTK7, PTN, PTP4A3, PTPN1, PTPN2, PTPN22, PTPN3, PTPN4, PTPRA, PTPRD, PTPRE, PTPRJ, PTPRN, PTPRR, PTPRS, PTPRT, PTPRZ1, PVR, PVRIG, PXK, RAB10, RAB11FIP2, RAB11FIP4, RAB13, RAB18, RAB22A, RAB23, RAB25, RAB27A, RAB27B, RAB28, RAB35, RAB39A, RAB39B, RAB3B, RAB3C, RAB40B, RAB4B, RAB5A, RAB5B, RAB5C, RAB9B, RABAC1, RAC1, RAC2, RACGAP1, RACK1, RALA, RALBP1, RALGAPA2, RALGDS, RALGPS2, RAMP3, RANGRF, RAP1A, RAP1GAP2, RAP2B, RAPGEF2, RAPGEF3, RAPGEF4, RAPGEF5, RAPSN, RARA, RASA1, RASAL1, RASD1, RASD2, RASGRF2, RASGRP4, RASSF2, RASSF3, RCCD1, RDH8, RDX, RECK, RELL1, RELL2, RELN, RELT, REPS1, RER1, RERG, RET, RGL1, RGL3, RGMA, RGMB, RGR, RGS1, RGS11, RGS14, RGS2, RGS7, RGS7BP, RGS8, RGS9, RHAG, RHBDF2, RHBG, RHCG, RHEBL1, RHO, RHOA, RHOBTB1, RHOD, RHOG, RHOH, RHOJ, RHOQ, RHOU, RHPN2, RIC8B, RIF1, RIMS1, RIMS3, RIMS4, RIN1, RIPK1, RIPK2, RIT1, RND1, RND2, RND3, RNF215, ROCK1, ROR2, RPE65, RPH3A, RPS3, RPSA, RRAD, RRAS2, RRP12, RS1, RTBDN, RTKN2, RTN2, RTN4R, RXFP1, RYK, RYR1, RYR2, S100A13, S100A16, S100A8, S100A9, S100G, S1PR4, SAMD10, SAMD8, SCAMP5, SCARA5, SCARB1, SCHIP1, SCIMP, SCN10A, SCN11A, SCN1A, SCN1B, SCN2A, SCN3B, SCN4B, SCN5A, SCN7A, SCN9A, SCTR, SDCBP, SDCBP2, SDE2, SELE, SELENOK, SELL, SELP, SEMA3A, SEMA3C, SEMA3D, SEMA3F, SEMA4A, SEMA4B, SEMA4C, SEMA4D, SEMA4F, SEMA4G, SEMA5A, SEMA6D, SEPHS1, SEPTIN12, SEPTIN2, SEPTIN7, SERINC1, SERINC3, SERPINB12, SERPINB5, SEZ6, SEZ6L2, SGCA, SGCB, SGCD, SGCE, SGCG, SGIP1, SGK1, SGMS1, SH2B2, SH3BGRL, SH3BGRL3, SH3BP1, SH3TC2, SH3YL1, SHANK1, SHANK2, SHANK3, SHC4, SHH, SHISA7, SHISA8, SHROOM1, SHROOM2, SI, SIDT1, SIGIRR, SIGLEC1, SIGLEC10, SIGLEC15, SIPA1L3, SIRPA, SIRPB1, SIRPB2, SIRPD, SIRT2, SKAP2, SLAMF1, SLAMF6, SLAMF7, SLC10A1, SLC10A7, SLC12A2, SLC12A3, SLC12A5, SLC12A6, SLC12A7, SLC12A9, SLC13A2, SLC13A3, SLC13A5, SLC14A1, SLC14A2, SLC16A1, SLC16A10, SLC16A13, SLC16A14, SLC16A2, SLC16A3, SLC16A4, SLC16A5, SLC16A8, SLC17A3, SLC17A6, SLC17A7, SLC18A3, SLC19A1, SLC19A2, SLC1A2, SLC1A3, SLC1A4, SLC1A5, SLC1A7, SLC20A1, SLC22A11, SLC22A12, SLC22A17, SLC22A2, SLC22A3, SLC22A5, SLC22A8, SLC22A9, SLC23A1, SLC24A1, SLC24A3, SLC25A31, SLC26A1, SLC26A2, SLC26A3, SLC26A5, SLC26A7, SLC26A8, SLC27A5, SLC27A6, SLC29A2, SLC29A3, SLC29A4, SLC2A1, SLC2A12, SLC2A2, SLC2A4, SLC2A5, SLC30A1, SLC30A2, SLC30A4, SLC30A8, SLC34A1, SLC34A2, SLC35G2, SLC36A2, SLC38A1, SLC38A3, SLC38A5, SLC38A6, SLC39A10, SLC39A11, SLC39A14, SLC39A2, SLC39A3, SLC39A4, SLC39A5, SLC39A8, SLC39A9, SLC3A2, SLC40A1, SLC41A1, SLC41A3, SLC43A2, SLC43A3, SLC44A1, SLC44A2, SLC44A3, SLC44A4, SLC44A5, SLC46A1, SLC46A2, SLC48A1, SLC4A1, SLC4A10, SLC4A2, SLC4A4, SLC4A8, SLC4A9, SLC51A, SLC51B, SLC52A3, SLC5A1, SLC5A10, SLC5A11, SLC5A12, SLC5A2, SLC5A4, SLC5A7, SLC5A8, SLC5A9, SLC68A1, SLC6A13, SLC6A14, SLC6A17, SLC6A19, SLC6A2, SLC6A20, SLC6A3, SLC6A6, SLC6A7, SLC6A8, SLC6A9, SLC75A1, SLC7A10, SLC7A11, SLC7A14, SLC7A2, SLC7A3, SLC7A5, SLC7A8, SLC8A2, SLC9A3, SLC9A5, SLC9A7, SLC9A8, SLC9C1, SLCO1A2, SLCO1B3, SLCO1C1, SLCO2B1, SLCO3A1, SLCO4C1, SLITRK3, SLITRK5, SLITRK6, SMAD7, SMAGP, SMIM1, SMPD2, SMPDL3B, SNAP23, SNAP25, SNAP29, SNAP47, SNAP91, SNTB1, SNTG2, SNX11, SNX27, SNX4, SNX9, SOCS6, SOD1, SORBS2, SORCS2, SORCS3, SORL1, SORT1, SOS1, SPEF1, SPG11, SPINT1, SPN, SPPL2A, SPRED1, SPRED3, SPRY4, SPTAN1, SPTB, SPTBN1, SPTBN2, SRA1, SRC, SRGAP2, SRI, SRPK1, SSC4D, SSH1, SSPN, SSR2, SSTR3, SSTR5, ST14, STAB1, STAB2, STAC3, STAMBP, STAP2, STAT3, STAU1, STAU2, STEAP3, STEAP4, STIM1, STIM2, STING1, STK10, STK17A, STK26, STK39, STOM, STOML1, STON1, STRA6, STRN3, STX11, STX19, STX2, STX7, STXBP1, STXBP3, STYK1, SUCLG2, SUSD3, SUSD4, SWAP70, SYDE1, SYDE2, SYK, SYMPK, SYNDIG1, SYNGAP1, SYNM, SYT11, SYT12, SYT13, SYT17, SYT3, SYT5, SYT6, SYT7, SYT9, SYTL1, SYTL2, SYTL3, SYTL5, TAAR1, TACR1, TACR2, TACR3, TAS1R1, TAS1R2, TAS1R3, TAS2R16, TAX1BP3, TBC1D10C, TBC1D2, TBC1D5, TBCD, TBXA2R, TCAF1, TCIM, TDP1, TEC, TECTB, TENM1, TENM2, TENM3, TENM4, TENT4B, TFPI, TFRC, TGFBR1, TGFBR2, TGFBR3, TGM2, TGM3, THBD, THBS1, THEM4, THSD7A, THSD7B, THY1, TICAM2, TIE1, TIRAP, TJAP1, TJP1, TJP2, TLCD2, TLCD3A, TLN1, TLN2, TLR2, TLR3, TLR4, TLR5, TLR6, TLR7, TLR9, TM4SF5, TM7SF3, TMC1, TMC3, TMC4, TMC5, TMC6, TMC8, TMED1, TMED10, TMEM100, TMEM116, TMEM127, TMEM130, TMEM131L, TMEM132A, TMEM150A, TMEM150C, TMEM17, TMEM170B, TMEM174, TMEM184A, TMEM198, TMEM204, TMEM219, TMEM231, TMEM269, TMEM278, TMEM47, TMEM59, TMEM63A, TMEM63B, TMEM65, TMEM88, TMEM8B, TMEM97, TMEM98, TMIGD1, TMPRSS11D, TMPRSS11F, TMPRSS7, TMUB1, TNF, TNFRSF11A, TNFRSF13B, TNFRSF18, TNFRSF19, TNFRSF25, TNFRSF4, TNFSF11, TNFSF13B, TNFSF15, TNIK, TNK1, TP53, TPBG, TRABD2B, TRAF1, TRAF3, TRAF5, TRAF6, TRAPPC14, TREM1, TREML1, TRHR, TRIM36, TRIP10, TRPA1, TRPC4, TRPC5, TRPC7, TRPM3, TRPM6, TRPM7, TRPM8, TRPV3, TRPV4, TRPV5, TSC22D1, TSHZ3, TSPAN11, TSPAN12, TSPAN14, TSPAN15, TSPAN18, TSPAN2, TSPAN3, TSPAN8, TSPAN9, TTC17, TTC7A, TTC7B, TTLL12, TTYH1, TTYH2, TTYH3, TULP3, TWF1, TXK, TYRO3, TYROBP, UAP1, UBA52, UBAP1, UBE2B, UBQLN2, UCHL1, UMOD, UNC5A, UNC5B, UNC5C, UNC5D, UNC93A, UPK1A, UPK2, USH2A, USP12, USP14, USP4, UTP20, VAMP1, VAMP2, VAMP5, VAMP8, VANGL1, VAPA, VAPB, VASP, VAV2, VCAM1, VCL, VEZT, VIPR1, VIPR2, VMP1, VPREB1, VPS4A, VSIG1, VSTM5, VXN, WARS2, WAS, WASF2, WDFY3, WDPCP, WDR1, WDR13, WDR73, WHRN, WSB2, WWC1, XCR1, XKR6, XKRX, XPC, XPO6, XPR1, YIPF3, YKT6, YTHDC1, ZACN, ZAP70, ZBTB42, ZDHHC20, ZDHHC21, ZDHHC4, ZDHHC5, ZFYVE19, ZFYVE27, ZMYND10, ZNF397, ZNF804A, ZNRF2, ZNRF3, ZP2, ZP3, ZP4

Column: FSB2-39-e70951-s009.xlsx-DS5_16-Unnamed_11
Genes (942): A1BG, A2M, A2ML1, ABCB6, ABCC6, ACAN, ACE, ACE2, ACHE, ACTG1, ADA2, ADAM15, ADAM9, ADAMTS10, ADAMTS12, ADAMTS15, ADAMTS16, ADAMTS17, ADAMTS18, ADAMTS2, ADAMTS20, ADAMTS6, ADAMTS7, ADAMTS8, ADAMTS9, ADAMTSL2, ADAMTSL3, ADAMTSL4, ADAMTSL5, ADCY10, ADCYAP1, ADGRB1, ADGRB2, ADGRB3, ADGRG1, ADGRL3, ADIPOQ, ADM, ADPGK, ADPRH, AFP, AGGF1, AGO2, AGRP, AHSG, ALB, ALDOA, ALPL, AMBN, AMH, AMN, AMY2B, ANGPT1, ANGPT2, ANGPTL1, ANGPTL2, ANGPTL3, ANGPTL4, ANGPTL5, ANGPTL7, ANGPTL8, ANKH, ANOS1, AOC1, AP3B1, APOA1, APOA2, APOA4, APOA5, APOB, APOC2, APOC3, APOC4, APOE, APOF, APOH, APOL3, APOLD1, APOM, AQP2, AREG, ARG1, ARRDC4, ARSK, ASAH1, ASAP2, ASIP, ASPN, AVP, AZU1, B2M, B4GALT1, BAG6, BCAN, BCHE, BDNF, BGLAP, BHMT, BLOC1S5, BMP1, BMP10, BMP2, BMP3, BMP5, BMP6, BMP8A, BPIFB1, BPIFC, BRICD5, C1QA, C1QB, C1QBP, C1QL1, C1QL2, C1QL3, C1QTNF1, C1QTNF12, C1QTNF5, C1QTNF6, C1QTNF7, C1R, C1RL, C1S, C2, C3, C4A, C4BPA, C4BPB, C5, C7, C8B, C9, CA6, CALCA, CALR, CALU, CASP1, CBLIF, CBLN1, CBLN2, CBLN3, CBLN4, CCBE1, CCDC40, CCL1, CCL14, CCL17, CCL19, CCL20, CCL22, CCL25, CCL26, CCL27, CCL3, CCL4, CCL8, CCN1, CCN2, CCN3, CCN4, CCN5, CCN6, CD109, CD14, CD163, CD180, CD1E, CD274, CD300H, CD34, CD44, CD46, CD47, CD63, CD74, CD86, CDNF, CEL, CELA1, CEMIP, CER1, CES5A, CFAP45, CFAP54, CFB, CFH, CFI, CFP, CGA, CHAD, CHGB, CHIA, CHID1, CHRD, CHRDL1, CKLF, CKM, CLCA1, CLEC11A, CLEC19A, CLEC3A, CLEC3B, CLPS, CLPSL2, CLUL1, CNMD, CNPY4, CNTFR, COL11A1, COL13A1, COL14A1, COL17A1, COL1A1, COL1A2, COL20A1, COL23A1, COL26A1, COL27A1, COL3A1, COL4A1, COL4A4, COL4A6, COL5A2, COL5A3, COL6A2, COL6A3, COL6A6, COL8A1, COL8A2, COL9A2, COPA, CORT, CP, CPA5, CPB2, CPD, CPE, CPM, CPN2, CPO, CPQ, CPZ, CRELD2, CRHBP, CRIM1, CRISP3, CRISPLD1, CRLF1, CRP, CRTAP, CRY2, CRYAB, CSF1, CSF2, CSF3, CSH2, CSN2, CST3, CSTA, CTF1, CTSD, CTSF, CTSH, CTSL, CTSO, CTSV, CTSW, CTSZ, CUBN, CWH43, CXCL14, CXCL17, CXCL9, CYB5D2, DAO, DBH, DEFB123, DEFB124, DHH, DHRS13, DICER1, DIPK2A, DIPK2B, DKK1, DKK3, DKK4, DMKN, DMP1, DNAAF11, DNAAF2, DNAH5, DNAJC9, DNASE1, DNASE2B, DPCD, DPYSL3, DRAXIN, ECM1, EDN1, EDN2, EDN3, EFEMP1, EFEMP2, EFNA1, EGFL7, EGFL8, EGFLAM, ELFN2, EMID1, EMILIN2, EMILIN3, ENDOU, ENHO, ENPEP, ENPP1, ENPP2, ENTPD6, EPDR1, EPO, EPPIN, EPYC, ERAP1, EREG, ERO1A, ESM1, EVA1C, F11, F12, F13A1, F3, F5, F7, F8, FAM151B, FAM174C, FAM20A, FAM3A, FAM3C, FAM3D, FAP, FASLG, FAU, FBLN1, FBLN2, FBLN7, FBN1, FBN2, FBN3, FCGRT, FETUB, FGB, FGF1, FGF16, FGF18, FGF19, FGF2, FGF21, FGF3, FGF4, FGF7, FGF8, FGFBP1, FGL2, FIBIN, FJX1, FLRT2, FLRT3, FLT3LG, FNDC4, FNDC5, FOLR1, FRZB, FSHB, FSTL1, FSTL3, FSTL5, FURIN, FZD9, GAL, GALNT1, GARS1, GAS6, GATD1, GCG, GDF10, GDF11, GDF15, GDF2, GDF6, GDNF, GFOD2, GH1, GHRH, GHRL, GKN2, GLA, GLB1, GLDN, GLIPR1, GLIPR1L1, GLIPR1L2, GLIPR2, GNAS, GNPTG, GPC1, GPHA2, GPI, GPLD1, GPRC5B, GPRC5C, GPRC5D, GPX3, GPX7, GREM1, GRN, GSDMD, GSN, GUSB, GZMA, GZMB, GZMK, GZMM, HABP2, HAPLN1, HAPLN2, HAPLN4, HAS2, HAS3, HBEGF, HEXD, HFE, HGF, HHIPL2, HJV, HMCN2, HMGB1, HMGB2, HNRNPA2B1, HP, HPSE, HPX, HRG, HSD11B1L, HSPA8, HTRA1, HTRA4, IAPP, IBSP, IDE, IFI30, IFNE, IFNG, IGF1, IGFBP3, IGFBP4, IGFBP6, IGFBPL1, IGIP, IGSF10, IHH, IL10, IL12A, IL13, IL16, IL17F, IL18, IL19, IL1A, IL1RN, IL2, IL20, IL22, IL23A, IL25, IL27, IL3, IL33, IL36G, IL37, IL4, IL4I1, IL6, IL6R, IL7, IMPG1, IMPG2, INHA, INHBA, INHBC, INHBE, INS, INSL5, ISG15, ISLR, ISM1, ITGAM, ITIH1, ITIH3, ITIH5, ITLN2, ITM2B, JCHAIN, JHY, KATNIP, KAZALD1, KCNMA1, KCP, KERA, KIRREL3, KLK1, KLK10, KLK12, KLK13, KLK14, KLK15, KLK5, KLK7, KLK8, KLK9, KNG1, KRT10, KRTDAP, LALBA, LAMA2, LAMA3, LAMA4, LAMC2, LAMP2, LBP, LDLR, LEAP2, LECT2, LGALS1, LGALS3BP, LGI2, LGI4, LGR4, LINGO1, LINGO3, LIPC, LIPH, LMAN2, LNPEP, LOX, LOXL1, LOXL4, LRG1, LRIG2, LRRC15, LRRC17, LRRC24, LRRC32, LRRN1, LRRN2, LRRTM1, LRRTM2, LRRTM3, LTA, LTBP2, LTBP3, LTBP4, LTF, LUM, LVRN, LXN, LY6G5C, LY96, LYZL1, LYZL4, LYZL6, MAPT, MASP2, MATN1, MATN2, MATN3, MATN4, MDK, MELTF, METRNL, MFAP2, MFAP4, MFAP5, MFGE8, MGAT4A, MGAT5, MGP, MIF, MINPP1, MLN, MMEL1, MMP11, MMP13, MMP14, MMP15, MMP16, MMP17, MMP19, MMP2, MMP25, MMP28, MMP7, MMRN1, MMRN2, MPO, MSMP, MST1, MSTN, MTCL2, MUC15, MUSTN1, MYDGF, MYOC, NAMPT, NAPSA, NCAN, NDNF, NDP, NENF, NEU1, NGF, NGRN, NHERF1, NLRP3, NODAL, NPB, NPC1, NPC2, NPFF, NPPA, NPPB, NPPC, NPVF, NRG1, NRG2, NRG3, NRG4, NRROS, NRTN, NTF3, NTS, NUCB1, NXPE3, NXPH1, NXPH2, NXPH3, NXPH4, ODAD4, ODAM, OGN, OLFM2, OLFML1, OLFML2A, OLFML3, OMD, OSM, OTOGL, OTOL1, OVGP1, PAG1, PAM, PAMR1, PAPLN, PAPPA, PCSK1, PCSK2, PCYOX1, PCYOX1L, PDGFB, PDGFD, PDIA3, PDIA4, PECAM1, PENK, PGC, PGF, PGK1, PHOSPHO1, PI15, PI16, PIK3IP1, PINLYP, PIP, PKHD1, PLA2G10, PLA2G12B, PLA2G15, PLA2G1B, PLA2G2A, PLA2G2C, PLA2G2E, PLA2G3, PLA2G5, PLA2R1, PLAA, PLAT, PLAU, PLG, PLOD1, PLOD3, PLTP, PM20D1, PMEL, PNLIP, PNLIPRP2, PNLIPRP3, PNOC, PODN, POMC, PON1, PON2, PPT1, PPT2, PPY, PRADC1, PRELP, PRF1, PRL, PROC, PROK1, PROK2, PROM2, PROS1, PRRG2, PRRG3, PRSS2, PRSS23, PRSS53, PRSS54, PTGDS, PTGFR, PTGIS, PTH2, PTHLH, PTN, PTX3, QPCT, QSOX1, QSOX2, R3HDML, RAB5B, RAG2, RAP2B, RARRES1, RARRES2, RBP4, RELN, RETN, RLN3, RNASE1, RNASE12, RNASE2, RNASE6, RNASET2, RS1, RSPO2, S100A13, S100A14, S100A16, S100A4, S100A8, S100A9, S100B, SAA2, SBSN, SBSPON, SCARA3, SCUBE2, SDC1, SELE, SELENOP, SELENOS, SELL, SELP, SEMA3A, SEMA3C, SEMA3D, SEMA4D, SERPINA1, SERPINA12, SERPINA5, SERPINB1, SERPINB10, SERPINB12, SERPINB13, SERPINB5, SERPINB6, SERPINB7, SERPINB8, SERPINE1, SERPINE2, SERPINF2, SERPING1, SERPINH1, SERPINI1, SERPINI2, SF3A2, SF3A3, SFN, SFRP2, SFRP4, SFTPC, SHBG, SHH, SLC12A3, SLC2A4, SLC9A3, SLIT1, SLIT2, SLIT3, SLURP1, SMOC1, SMPDL3A, SMPDL3B, SNAPIN, SOD3, SORL1, SPACA3, SPAG17, SPAG6, SPARC, SPARCL1, SPATA20, SPATA6, SPINK4, SPINT3, SPOCK1, SPOCK2, SPON1, SPON2, SPP1, SPX, SRGN, SRI, SSC4D, SST, ST14, ST3GAL1, ST8SIA2, STC2, STK36, STX2, SVBP, TACSTD2, TAFA1, TAFA4, TBC1D15, TCN1, TCTN1, TECTA, TECTB, TFF3, TFPI, TFRC, TG, TGFA, TGFB1, TGFB2, TGFBI, TGFBR3, TGM2, THBS1, THBS2, THRB, THSD4, THSD7A, TIMP3, TIMP4, TINAG, TINAGL1, TLL1, TLL2, TLR3, TMEFF1, TMEFF2, TMEM98, TMPRSS11D, TMPRSS11F, TMSB4X, TNF, TNFRSF11B, TNFSF11, TNFSF13, TNFSF13B, TNFSF14, TNFSF15, TNFSF4, TNR, TOR2A, TPO, TRH, TRHDE, TRIL, TSHB, TSKU, TTR, TUB, TUFT1, TULP3, UCMA, UMOD, UMODL1, UTP11, UTS2B, VANGL1, VASH1, VCAN, VEGFA, VEGFB, VEGFC, VIP, VLDLR, VMO1, VTN, VWA1, VWA7, VWCE, VWF, WFDC11, WFDC3, WFIKKN2, WIF1, WNT1, WNT10B, WNT11, WNT2B, WNT5A, WNT7A, WNT8A, WNT9A, WNT9B, WWP2, XDH, XPNPEP2, XYLT1, XYLT2, YBX1, ZP2, ZP3, ZP4, ZPBP, ZPBP2, ZPLD1

Column: FSB2-39-e70951-s004.xlsx-DS6_1-Unnamed_1
Genes (361): ABR, ACAA1, ACAA2, ACADVL, ACO2, ACOX1, ACP1, ACSS1, ACSS3, ADSS2, AFAP1L2, AGA, AIFM1, AK2, AKAP12, AKAP13, ALB, ALDH18A1, ALDH2, AMDHD2, ANXA1, APAF1, ARHGEF5, ARIH1, ARK2N, ARL2, ARMC10, ASL, ASPH, ASS1, ATP5F1C, ATP5PB, ATP6AP1, AZU1, BAG5, BCCIP, BPHL, CACHD1, CALCOCO1, CAMK2D, CAPRIN1, CARMIL1, CCDC186, CD2BP2, CDC50A, CEACAM1, CEBPB, CHCHD3, CHMP1B, CLDN4, CLN5, CNOT1, CNOT9, CNPY4, COG5, COL5A1, COLGALT1, COMMD2, COMMD7, COPG1, COPS7B, COX6B1, COX7B, CPT1A, CPT2, CRIP2, CS, CSE1L, CSN2, CTTN, CXADR, CYCS, DBR1, DCAF7, DCTPP1, DECR1, DES, DHFR, DHRS4, DHX9, DIP2B, DLC1, DLD, DLGAP4, DLST, DNAJB11, DNAJB6, DNAJC28, DOCK5, DOCK9, DPCD, DPP4, DPP7, DRC11, DSG1, DUSP28, DYNLRB1, ECI2, ECM1, ECPAS, EIF4E, EIF4EBP1, ELP1, ENOSF1, ERGIC3, ESYT2, ETFA, EXOC4, FAM120A, FBLN2, FCGRT, FERMT1, FKBP15, FKBP5, FLNA, FN1, FOCAD, FUCA2, GALK1, GAMT, GLA, GLUD1, GNG5, GNPDA2, GOLGA3, GOLM2, GOPC, GOT2, GSTA2, GSTM3, GUCY1A1, GUK1, GUSB, H1-0, H2AC20, HADH, HBE1, HCFC1, HDAC8, HDGFL2, HDHD3, HEBP2, HERC6, HIBADH, HJURP, HMGB2, HSD17B10, HSD17B4, HSPA9, HSPD1, HSPE1, HTATSF1, IARS2, ICOSLG, IFIT5, IKBKG, ILKAP, IMPA2, IRF3, ISG15, IVD, KIF1A, KIFBP, KLK1, KREMEN1, KRT31, KRT9, LAGE3, LAMP1, LARS1, LASP1, LCN2, LGALSL, LMNA, LUC7L, LUM, LYPD3, MACROH2A1, MAGED2, MAL2, MANSC4, MAP2K3, MAP3K20, MAPK14, MAPRE3, MATK, MATR3, MBL2, MBTPS1, MCCC2, MCM10, MDH2, MGAT1, MICAL1, MINPP1, MMP9, MPO, MPPED2, MRRF, MSH2, MSI2, MSRB1, MTMR2, MUC16, MYD88, MYDGF, MYH9, MYL6, MYOC, NAGLU, NBAS, NHLRC3, NIBAN3, NID2, NIPSNAP2, NMRAL1, NPEPL1, NQO2, NUBP1, NUCB1, NUDCD2, NUDT14, NUMA1, NUP50, NUP62, OAT, OGDH, OGT, OLFML2A, OVCA2, OXCT1, PACSIN3, PADI4, PALLD, PANK1, PARD6B, PCCA, PCCB, PCDH1, PCP4, PCP4L1, PCYOX1L, PCYT2, PDCD4, PDCD5, PDIA5, PDLIM1, PFKFB2, PGLYRP1, PGR, PHAX, PHB1, PHYHD1, PIP4K2A, PKDCC, PKM, PLIN3, PLXNB2, PODXL, POLR2C, POLR2H, PON1, PPIL1, PPL, PPP4R3A, PRDX3, PRKCD, PRXL2B, PSMF1, PTBP3, PTPN1, PTPN11, PXDN, QSOX2, RAB11FIP1, RAB1B, RAB3IP, RAD50, RALBP1, RANBP1, RBKS, RBM8A, RENBP, RHOD, RHOG, RHOT2, RMC1, RPA2, RPL29, RPS15, RPS21, RPS6KA1, RRAS, RUFY1, SCIN, SCP2, SCRIB, SDHA, SDHB, SEC61B, SEC62, SELENBP1, SEPTIN10, SEPTIN6, SERPINF1, SERPING1, SESTD1, SLC25A24, SLC25A3, SLC25A6, SLC2A3, SNX18, SORBS2, SPARCL1, SPRR3, SRA1, SRP72, SSH3, STAM, STAMBP, STAP2, STARD10, STAT3, STK26, STXBP3, SUMO1, SUPT16H, SYAP1, SYNCRIP, TAP1, TBC1D4, TBCE, TCOF1, TGM2, TJP2, TMX1, TNFAIP8, TNPO2, TNPO3, TPK1, TRAP1, TRMT112, TRMT6, TSR2, TST, TTC39A, TUBA8, TUBB4B, TUBB6, TUFM, TXNRD1, UBA2, UBE4A, UCHL1, UFD1, USP8, VSIG10L, WASHC1, WDR88, ZC3H15, ZNF445
